Paper: PMC9025423
Source: Rummagene, which extracts columns of genes from supplementary tables. Genes are given as human symbols even where the study used another organism, and not in the table's order.

Column: cancers-14-02040.nxml--Complex
Caption: by germline loss of function mutations in any one of more than 20 genes (**Table 1**)  Fanconi anemia pathway genes and known associated functionsFANCAXRCC9POGUBE2TFANCD2FANCD1BRIP1PALB2RAD51CSLX4ERCC4/XPFRAD51BRCA1XRCC2REV7/MAD2L2RFWD3
Genes (19): BRCA1, BRIP1, ERCC4, FANCB, FANCC, FANCE, FANCF, FANCG, FANCI, FANCL, FANCM, MAD2L2, PALB2, RAD51, RAD51C, RFWD3, SLX4, UBE2T, XRCC2

Column: cancers-14-02040.nxml--Gene
Genes (14): BRCA1, BRCA2, BRIP1, FANCA, FANCD2, FANCG, FANCL, PALB2, RAD51, RAD51C, RFWD3, SLX4, UBE2T, XRCC2
